Paper: PMC10984039
Source: Rummagene, which extracts columns of genes from supplementary tables. Genes are given as human symbols even where the study used another organism, and not in the table's order.

Column: nihpp-2024.03.19.24304530v1.nxml-Table_1-Mapped_gene
Genes (21): AKAP12, AZIN1, CDC42, CHEK2, DENND1A, EBAG9, ENO4, ESR1, GREB1, INHBB, NCKAP5, PCDH15, PITPNB, PROX1, SYNE1, TMEM26, TNFSF12, TRHR, UBE2K, WNT4, ZEB2

Column: media-3.xlsx-Supp_Table_3-Unnamed_2
Genes (20): AKAP12, AZIN1, CDC42, CHEK2, DENND1A, EBAG9, ENO4, ESR1, GREB1, INHBB, PCDH15, PITPNB, PROX1, SYNE1, TMEM26, TNFSF12, TRHR, UBE2K, WNT4, ZEB2

Column: media-3.xlsx-Supp_Table_4-Unnamed_2
Genes (8): ATP1B2, E2F6, FGF11, INHBB, POLR2A, TNFSF13, TP53, WNT4

Column: media-3.xlsx-Supp_Table_5-Unnamed_2
Genes (13): AKAP12, CHEK2, DENND1A, EBAG9, ESR1, GREB1, INHBB, PITPNB, SYNE1, TNFSF12-TNFSF13, TRHR, WNT4, ZEB2

Column: media-3.xlsx-Supp_Table_10-Unnamed_3
Genes (67): ADO, AMPD3, ANKS1B, ANO10, ANXA10, AS3MT, B3GNT2, BABAM2, BAK1, CACNA1B, CCDC146, CGGBP1, CHEK2, CLIC6, CXXC4, CYP3A5, DCC, FGF11, FKBPL, FOXF2, FXR2, GHSR, GTPBP4, HELQ, HNF1A, HNF4A, HSD17B13, KLHL3, LHCGR, LRRTM3, MED23, MYPOP, MZT1, NCDN, NR4A3, NRBF2, PCGF3, PDE8B, PLEKHD1, PRDM13, PRLR, PRRC2A, RDX, REST, RNF19A, RPE65, RSPO3, RXRA, SBF2, SERPINF2, SERTAD2, SKAP1, SLC17A1, SLC22A8, SLC25A37, SLC25A47, SLC8A1, SMYD2, SOX5, SPDYE16, SRP14, STAG3, TMEM150B, UGT2B7, USP43, WHRN, WNT2B

Column: media-3.xlsx-Supp_Table_14-Unnamed_1; media-3.xlsx-Supp_Table_14-Unnamed_2
Genes (58): AKR1C3, AKR1D1, ANAPC2, AR, CHEK2, CYP3A43, DCLRE1A, DNAH2, EDA2R, ELFN2, FKBP4, FOXA3, FXR2, G6PC1, GCKR, GPC2, GPR137, GUCY2D, HNF4A, HSD11B1, HSD11B2, HSD17B2, KRTCAP3, LIPE, MAK, NDFIP1, NDUFAF5, NLGN2, NOTCH4, NR1H4, OR2AE1, PDE3B, PLA2G12A, PLEKHG4, POR, SALL1, SHBG, SLC22A11, SLC67A2, SNX17, SOAT1, SPEM1, SPEM2, TANGO6, TAP2, TMEM102, TMEM175, TNFRSF13B, TNXB, TRIM4, TSBP1, UGT2B7, WRAP53, ZAN, ZC3H12B, ZKSCAN1, ZNF705A, ZNF770

Column: media-3.xlsx-Supp_Table_15-Unnamed_1
Genes (29): AR, FBXO24, FXR2, GPC2, GPR137, GUCY2D, HNF4A, HSD17B2, LIPE, NLGN2, NOTCH4, NR1H4, OR2AE1, PLA2G12A, POR, SHBG, SLC22A11, SLC2A4, SLC67A2, SPEM1, SPEM2, STAG3, TMEM102, TNFSF13, TNXB, TSBP1, ZAN, ZC3H12B, ZKSCAN1
